Paper: PMC5730624
Source: Rummagene, which extracts columns of genes from supplementary tables. Genes are given as human symbols even where the study used another organism, and not in the table's order.

Column: 12015_2017_Article_9762.nxml--Target
Caption: and their predicted change in expression are presented in Tables 3, 4, 5, and **6**  Effect of decreased miR-425-5p levels, as detected in AML-derived MSC exosomes, and validation of gene expression levels (log2 fold change of AML/control of ± 1.50 and adjusted p value of < 0.05 are reported) in AML-derived cells vs controls from datasets GEO-GSE30029, GEO-GSE12662 and GEO-GSE17054RFPL4BDYNC1I2SPATA6LLPAPLNZNF844SSX3HNRNPA3ZNF286BIFITM1ZNF695KIR3DS1EYSBCL2L2-PABPN1ARL17A/BKRTAP4-1APOBEC3ACALM1ACANTBC1D29PCMT1S100A7ATMEM155
Genes (20): ACAN, APOBEC3A, BCL2L2-PABPN1, CALM1, DYNC1I2, EYS, HNRNPA3, IFITM1, KIR3DS1, KRTAP4-1, LPA, PCMT1, PLN, RFPL4B, S100A7A, SMIM43, SPATA6L, SSX3, ZNF695, ZNF844
